Paper: PMC6387973
Source: Rummagene, which extracts columns of genes from supplementary tables. Genes are given as human symbols even where the study used another organism, and not in the table's order.

Column: Table_3.XLSX-Sheet1-TIS_Genes
Caption: tumor inflammation signature (TIS) value based on the linear weighted sum of eighteen genes (**Supplementary Table 3**)  The eighteen genes and weights used to calculate the TIS score  Click here for additional data file
Genes (17): CCL5, CD27, CD274, CD276, CD8A, CMKLR1, CXCL9, CXCR6, HLA-DQA1, HLA-DRB1, HLA-E, IDO1, LAG3, NKG7, PSMB10, STAT1, TIGIT
